Gene lists read by software from the paper's tables and supplementary files (Rummagene). Names were converted to human gene symbols, whatever the organism studied; row order is not kept.

Genes (29): PIGF, IL13, IL17A, IL10, IL15, TNF, IL27, IL9, VEGFD, IL6, IL3, IL4, IL17B, IL17D, CRP, IL7, IL17C, IFNL1, CXCL10, CCL17, IL31, IL5, IL22, CCL13, IL2, VEGFA, TSLP, CCL20, CCL2
Column: 41467_2019_12739_MOESM3_ESM.xlsx-Supplementary_Data_12-Supplementary_Data_12_Cytokine_Profiling_in_Plasma_by_Mesoscale_Discovery_Assay_Raw_Data; 41467_2019_12739_MOESM3_ESM.xlsx-Supplementary_Data_13-Supplementary_Data_13_Cytokine_Profiling_in_Plasma_by_Mesoscale_Discovery_Assay; 41467_2019_12739_MOESM3_ESM.xlsx-Supplementary_Data_15-Supplementrary_Data_15_Spearman_s_Rank_Correlations_of_KYN_TRP_ratio_versus_Cytokines
Caption: To identify metabolic pathways that are consistently dysregulated by T2**1**  Supplementary Data

Genes (17): CRP, PIGF, CCL2, VEGFA, CCL17, IL6, IL22, CXCL10, IL17C, IL31, IL17D, IL2, IL10, TSLP, CCL20, TNF, IL15
Column: 41467_2019_12739_MOESM3_ESM.xlsx-Supplementary_Data_14-Supplementary_Data_14_Comparison_of_cytokine_profiling_between_Down_syndrome_and_systemic_lupus_erythematosus
Caption: To identify metabolic pathways that are consistently dysregulated by T2**1**  Supplementary Data

Paper: PMC6800452
